Paper: PMC9279645
Source: Rummagene, which extracts columns of genes from supplementary tables. Genes are given as human symbols even where the study used another organism, and not in the table's order.

Column: main.nxml--The_deleted_gene_in_GBM
Caption: The candidate amplified gene targets and deleted gene targets in GBM are showed in **Table 1**  The candidate amplified gene targets and deleted gene targets in GBM. Effective small molecule inhibitors targeting GBM amplification genes are also listed in the tableCDKN2A/BPTENRB1TP53QK1CDKN2CLSAMP
Genes (6): CDKN2C, LSAMP, PTEN, QKI, RB1, TP53
